Source: Rummagene, which extracts columns of genes from supplementary tables. Genes are given as human symbols even where the study used another organism, and not in the table's order.

Genes (47): A2ML1, ACSS1, ANGPTL4, ANXA8, ARC, CASP8, CGA, CGB7, COMP, CSF3R, CYGB, DLK1, EREG, ERVH48-1, FAM13A, GPC3, HES6, HEYL, IGSF9B, JAK3, LY6G6C, MC1R, MYH14, NT5DC3, OXTR, PAGE4, PLEKHA6, PLVAP, PSG4, PSG9, PTGS2, SEMA3F, SIGLEC6, SLC18A2, SLC1A6, SLC22A11, SYNM, TENM3, TFAP2A, THOP1, TP53I11, TPM1, TRIM29, UVSSA, WASHC1, WIPF3, ZNF853
Column: bb-2024-10532.nxml-Table_1-Gene_name

Paper: PMC11496874
